Paper: PMC9900818 (part 1 of 2)
Source: Rummagene, which extracts columns of genes from supplementary tables. Genes are given as human symbols even where the study used another organism, and not in the table's order.

Column: media-2.xlsx-S7-AAK1
Caption: women in the Mothers and Infants LinKed for Healthy Growth (MILK) study20–22 (Fig. S1-3, **Table S1**)
Genes (827): CNGA1, AQP2, IKBIP, OR10AD1, CFI, AQP6, HNRNPDL, PI4K2B, MYBPC1, LRRC75A, GAR1, DDB1, PLEK, CCDC18, STAB2, ERBB3, ZNF644, AVPR1A, TRAPPC9, TMT1B, UTP20, KIT, SYT7, SLC25A3, CDKN1A, ZGRF1, ZFAND3, TULP1, TAFA2, GPD1, EXOC6, SOD3, COX7B2, DTX3, RASL11B, GIMD1, POC1B, CAMTA1, ARHGAP29, LARP4, ANXA4, ALPK1, DEF6, CSAD, CD38, WDR19, FADS1, HDAC7, FAIM2, FTH1, PPM1K, RND1, PCED1B, CHRNA9, KLHL5, FEN1, MSI2, LLPH, PCDH7, EML2, FAM186A, SH3PXD2A, MYL6, USP49, RBMS2, NCKAP5L, SLC48A1, CPNE5, LGI2, LRRC8C, CACNA2D3, FAM204A, FADS2, BTBD9, PAICS, PKN2, LNX1, COX14, TRAF4, SYCP3, CDKL2, LRRC10B, NPAS3, KLF3, CSN2, CCL2, GALNT4, HMGA2, H1-7, KANSL2, PIM1, APAF1, ATF1, GSX2, MOB1B, FRRS1, INHBC, NEUROG2, TUBA1A, GLS2, DRAM1, GCLM, SPTBN4, TAF11, ASCL1, AMBN, CAND1, CCDC38, BCDIN3D, ITSN2, GRSF1, RUFY3, GLI1, CYB561A3, EMX2, LALBA, SRD5A3, TSFM, ADGRF3, MGP, TMPRSS11A, CASP6, SAXO4, BAZ2A, BTN3A3, SHMT2, RFC1, KCNK5, MKS1, POU6F1, CS, SDHAF2, SNRPF, SRPK1, SCYL2, OR6C4, SLC39A5, OSTC, PITX2, PPP1R13L, SMIM20, ADAMTS3, ACTR6, TUBA1B, GFRA1, STAP1, BEST1, STPG2, FAM241A, TMBIM4, PNLIPRP2, PLA2G12A, MUC19, SDR9C7, ANKRD17, APOF, PAPSS1, CMTR1, PGA5, BOD1L1, SGMS2, LRIT3, TIMELESS, FADS3, DCTN2, TIGD2, CWH43, DIPK1A, GRM4, AMDHD1, ANKS1A, BARHL2, RAB5B, MEPE, MTMR3, B4GALNT1, TRAM1L1, CACNB3, WNT10B, CCDC172, TESPA1, RAB44, RABAC1, RASSF3, ARHGEF25, ACSS3, RIC8B, ALG14, EEF1AKMT3, LETMD1, EPHX4, CEACAM20, NFXL1, ANO4, NCK2, OR6C2, CDC7, KCTD8, PLB1, MBOAT7, CXXC4, PTPRR, MTCH1, PDLIM5, SMIM14, GRIK2, CCNT1, SYN3, MAP4K4, TCP11, GLMN, ORMDL2, AFP, GSTCD, PRDX3, SUOX, TLR6, TROAP, RNF41, KRTDAP, CHIC2, RPAP3, GDF11, ARL1, GXYLT1, ADAMTS20, EEA1, SCAF11, ZNF233, WWOX, YTHDF3, TMEM217, DOCK1, PMEL, PUS7L, CD74, KCNK18, SEL1L3, ENDOU, IFT172, ARHGEF10, INTS12, ADGRA3, STAC3, RPL34, LRRK2, IGF1, F3, NDST3, LAP3, MRPL4, TBC1D30, GRK5, PHOX2B, PARPBP, ARHGAP9, ATP5F1B, PACRGL, SUN2, ODAM, HMGA1, PPIL1, SLC38A1, MIPOL1, FAM13A, ZC3H10, DHX15, HADH, SETDB1, USP46, ABCD3, TRMT13, UBE2K, OR6C68, MCUB, OS9, GABRA2, NIPAL1, FGD2, SLAIN2, CSRNP2, TEC, SLC35A3, IKZF4, TEAD3, RWDD3, DRC2, CATSPERG, ELOVL6, SLC26A8, CEP135, BLOC1S1, GPRIN3, RBPJ, FRYL, PFKM, TBC1D1, CAPN14, SPINK2, HELB, LIPJ, SCFD2, LIN7A, AVIL, CEACAM1, ABCC9, MEIS1, MTUS1, UTP3, PDGFRA, GSTO2, POLR2B, KCNK16, RTCA, HIGD1C, SCN8A, LIMA1, GABRA4, RAB11FIP2, SLC18A2, GLOD4, UGT2A1, NOA1, ETNPPL, CERS5, PPP6R1, TRIO, PPARD, ASB8, SFXN4, ARID2, NMU, NCOA1, UGDH, TMPRSS11D, OR9K2, FSHR, SLC4A4, GNPDA2, JCHAIN, LRFN2, HFM1, DBT, PKD2, NCAPG, TMT1A, TIFA, BRDT, RPS10, RNF8, TRUB1, ZNF641, DCUN1D1, PPP3CA, CLOCK, GRXCR1, PIGY, ROBO2, NWD2, FGFBP3, PPAT, PLPPR5, BAIAP2, PLEKHG7, ZNF326, LCLAT1, PXT1, ROBO1, RRH, SPMAP2L, TKFC, NACA, KCNN4, BMPR1B, GARIN6, PNPLA1, APP, ALB, KCNK17, AIMP1, COX18, TMEM156, ARMC12, GTF2B, EIF3A, PPA2, LEP, BRPF3, VWCE, RPL10A, DNAJC14, REST, ASIC1, PDZD8, NPFFR2, GNRHR, TLCD1, AMPD2, MMRN1, SHISA3, DDIT3, ARL9, TMEM258, ARSJ, FRS2, MTREX, PYM1, SPMIP11, NRBP1, CYP2U1, DOCK11, GBP4, TMPO, ANKRD52, IL1RAPL2, RPL9, BLTP3A, CCDC149, LMBR1L, GRIP1, FIP1L1, NABP2, CCDC184, ZNF285, IBSP, RAPGEF3, HERC6, NUDT3, KIF5A, ABLIM1, STIM2, TRAF3IP2, GEMIN4, RPL23A, SCUBE3, GALM, NR1H4, SRSF3, NDST4, ADGRL3, SPIC, SPECC1, OR2AP1, LRRC66, SNRPC, TMEM33, UBB, GNPTAB, PRPH, NIPAL4, DCK, PNMA8B, COQ8B, PRKCE, RBM47, OR10P1, MBD6, WIF1, TMPRSS12, TBC1D19, FMNL3, TMPRSS11E, CNN3, RAB34, CLPS, RPL5, GABRB1, SLC30A9, CTNNA2, VDR, MSRB3, LRRC39, SLC71A1, GBP6, RAB3IL1, TMEM117, GCKR, CLPSL2, ACKR5, HAL, SASS6, CCSER1, DNAH8, CDK4, NELL2, SELENOI, PHTF2, EVI5, SLC10A4, KLHL8, OR6C3, CCNP, MYRFL, RHEBL1, BLTP3B, PDE1B, MRM3, RACGAP1, EGLN2, LRRC8B, NFIB, KDR, TMBIM6, HFE, ADCY3, ANTXR1, LARGE1, MYO1A, SENP1, BDP1, BEND4, DCAF8, PPARGC1A, TBCK, GFI1, NANOS1, TAC3, PRLHR, SRGAP1, DPYD, SMARCC2, GUF1, EHBP1, MMP19, OCIAD1, MED28, SLC44A3, NEMP1, CSN3, HADHA, CXCL8, IRAK4, OTOF, KLC4, ARHGEF38, GLP1R, HNRNPD, HSD17B6, GNS, DDX23, DCUN1D4, SNCA, SPATA18, TFCP2, RDH16, INCENP, MDGA1, KCNH3, VAX1, SLC38A4, ZNHIT3, STAT2, ODAD4, TET2, KCNIP4, SULT1E1, SLC38A2, TXN2, ANK2, UCHL1, PLPPR4, TRPV2, POLR3B, PGM2, SEPSECS, PRIM1, ZBTB39, LEMD3, VRK3, IL23A, SARNP, TMEM138, NPNT, NOC3L, EFR3B, DTNB, CLN8, HERC3, ZNF541, GBA3, PMCH, OCIAD2, GTF3C2, FGL1, TMEM165, SAP30L, OR8S1, SLC16A7, VIT, ARHGAP25, LTA4H, BCAR3, LIMCH1, IGFBP7, MIP, ANKS1B, DR1, AMTN, UGT8, CD63, AMIGO2, HOPX, GNMT, CORIN, OR6C1, INHBE, KDM4B, DAGLA, ETV6, SPATS2, NRXN3, BTBD8, WASHC3, FANCE, ASXL2, SGCB, CPSF7, CCL28, PAH, PPM1H, MYH10, DIP2B, RXYLT1, CSN1S1, SLC17A8, KLHL29, SEC24B, RHBDF2, MON2, LRIG3, RPS4Y1, RAB10, ASIC2, LRP1, MYRF, DTHD1, GRID2, MAPK14, ATRNL1, FOSL2, PNLIPRP3, MTF2, SLC35F6, NAB2, PDS5A, ATP8A1, CDK2, PTBP2, NAP1L5, SNX7, RHOH, CDK17, KMT2B, PALMD, STK38, DYRK2, NXN, MAPK13, TMEM106C, EGF, SLC5A8, DDN, EPHA5, KCTD20, COXFA4L2, CFAP43, PDCL2, FAXDC2, ACACA, HEATR6, GABRG1, TBC1D22B, FDCSP, PKHD1, COL2A1, TARS2, VPS13B, KLB, NXPH4, LEF1, KIF3C, MXD1, DNAJC22, CIB4, BABAM2, EXOC1L, PIP4K2C, TMPRSS11F, EXOC1, STAT6, COL25A1, CCNG2, WNT1, WASHC4, ZCCHC4, SLC8A1, NSUN7, ENAM, CAMK2D, SPDEF, DCAF16, ANAPC4, UGT2B10, COQ10A, IRAK3, PRPF40B, ZSCAN9, DKK2, DENND10, SWT1, RBM22, CACUL1, MUC7, CENPC, TMED5, XPOT, NEDD1, DBX2, SPRYD4, TBK1, PYURF, PNLIP, ALK, RDH5, HAS1, TMEM216, DST, ARF3, PRKAG1, ZAR1, LRRC8D, TLR10, DGKA, SLC2A13, COMMD8, KAZN, CNPY2, LCORL, TWF1, ESYT1, GAS2L3, SULT1B1, RBKS, HTR7, R3HDM2, PI16, TG, STATH, OR6C76, SPP1, PA2G4, GALNT14, CSNK1A1, YTHDC1, APBB2, TUBA1C, AGAP2, SEC24D, CABS1, FKBP11, SLC11A2, UBA6, ENO4, TSPAN31, AP1AR, NLRP9, DHH, ENPEP, ELK3, AFM, RASSF6, COX7A2L, FRAS1, FKBP5, DGAT1, NAAA, RELL1, C1QL4, OR10A7, NUP37, FAM186B, FHIP2A, FAM114A1, OR6C75, SMARCD1, TXK, KIF6, HERC5, METTL1, AQP5, ATP10D, APLF, DNTTIP2, AASDH, SORCS3, TRERF1, CCDC167, SRP72, OTUD6B, KMT2D, PTGES3, SAYSD1, TECRL, HSPA12A, AGL, FNBP1L, RASGRP4, PAQR3, SLC30A7, ASAP2, SLC25A21, PACSIN1, GLO1, SLC34A2, MYL6B, LARP7, N4BP2, CCDC158, YIPF7, TGFBR3, RPS26, SLIT2, NTN4, ATP23, DPYSL5, ABCA4, FAM184B

Column: media-2.xlsx-S8-gene; media-2.xlsx-S8-gene_name
Caption: women in the Mothers and Infants LinKed for Healthy Growth (MILK) study20–22 (Fig. S1-3, **Table S1**)
Genes (14): MUC1, DPP3, KCNN4, P4HA2, LMX1B, CRACR2B, LYPD5, GTF2IRD2, FBXO32, HSPA4, INHBB, MAST2, ATG10, GSTM1

Column: media-2.xlsx-S12-gene_name
Caption: women in the Mothers and Infants LinKed for Healthy Growth (MILK) study20–22 (Fig. S1-3, **Table S1**)
Genes (51): B4GALT4, POFUT3, ST6GALNAC2, FUT5, FUT1, POFUT4, ST6GALNAC4, B3GNT5, B4GALT5, ST3GAL3, ST6GAL1, B3GNT4, ST3GAL6, B3GALT5, GCNT1, FUT9, B3GNT8, B4GALT7, B3GALT6, B3GNT3, GCNT3, B4GALT2, ST3GAL2, B3GNT2, FUT2, B3GNT7, B3GALT4, B4GALT6, FUT7, ST3GAL4, GCNT2, ST3GAL5, B4GALT3, B3GALT2, FUT4, B3GNT6, ST6GAL2, FUT8, FUT6, B4GALT1, GCNT7, FUT3, B3GALT1, ST6GALNAC1, ST6GALNAC5, B3GALNT1, ST6GALNAC6, ST6GALNAC3, ST3GAL1, B3GNT9, GCNT4

Column: media-2.xlsx-S12-gene
Caption: women in the Mothers and Infants LinKed for Healthy Growth (MILK) study20–22 (Fig. S1-3, **Table S1**)
Genes (39): ST6GALNAC2, ST6GALNAC6, POFUT3, ST3GAL2, B3GALT2, B3GNT8, POFUT4, FUT4, FUT9, B4GALT6, B3GALT5, B3GNT9, B3GNT2, B3GALT6, B4GALT4, ST3GAL5, B4GALT5, B4GALT2, ST3GAL6, B3GNT4, ST6GALNAC5, B3GNT3, GCNT3, ST6GAL1, B3GNT7, FUT6, ST6GALNAC4, ST3GAL4, FUT2, B4GALT7, ST3GAL3, B4GALT1, B3GNT5, ST6GALNAC3, GCNT1, FUT8, FUT3, ST3GAL1, B4GALT3

Column: media-2.xlsx-S13-gene_name
Caption: women in the Mothers and Infants LinKed for Healthy Growth (MILK) study20–22 (Fig. S1-3, **Table S1**)
Genes (8): FUT2, ST3GAL6, ST6GAL1, B4GALT1, ST6GALNAC3, POFUT3, GCNT3, FUT6

Column: media-2.xlsx-S14-feature
Caption: women in the Mothers and Infants LinKed for Healthy Growth (MILK) study20–22 (Fig. S1-3, **Table S1**)
Genes (2332): JOSD2, CARD16, SAP25, TRIM34, NT5C3B, RAB3D, CMIP, PYHIN1, GSDMB, QDPR, RAD21, UGGT1, SETD4, CLNS1A, HFE, C5orf15, CACNB3, RPL11, ALKBH5, AEBP2, SPINT2, DNASE1L1, ATL1, MADD, MUC4, GTPBP3, MEAK7, BCL2L2, CTU1, GFM2, C6orf132, NGDN, GNA14, PRKD1, NCDN, ZBTB7C, TECPR2, BMAL1, CEP72, CD96, GFER, FAM120A, FAM20A, PSMB5, CRY1, DNAJC15, TMSB10, CANT1, TG, THAP11, MRPL55, UBR4, COA8, MTARC1, ZNF7, PSMD7, P4HA2, NCOR2, TNFRSF11B, SH3BP4, ATP13A1, RBMS3, BTN2A2, MRPL21, ILF2, TRPV2, UNC13D, RPS18, CD28, SEM1, MVD, UBE4A, HLA-F, SDF2L1, PITHD1, ZNF143, UGP2, TNFRSF11A, CLSTN3, UBL7, ZC3H4, SERPINE2, TEX2, CLEC10A, ZNF550, DBNDD2, CSF3R, OXR1, STK3, NPRL3, RAB11FIP5, NME9, CDCA8, ZNF580, BPNT1, NICN1, TRAF3IP2, MOCS2, PPM1G, LCT, COA7, NAXE, RPS21, NDUFA8, ZNG1E, PARK7, YIF1A, NATD1, SLC7A8, RNF24, KCNJ5, PASK, ZAP70, KRT10, COX6B1, KLHL31, VPS54, GMPR, SCAND1, SLC2A5, MBD2, CENPH, EXPH5, SPNS2, TRMT112, NR2C2, GTF2H2C, NOC3L, ASNS, DYNLL2, PPP1R18, WASHC1, FJX1, CLU, TSEN2, EIF2AK3, TJP2, RUBCN, PDHB, PEAK3, NAB1, ROS1, VEGFA, NUP62CL, PKP4, ATP6AP2, EIF5AL1, CCDC126, SF3A2, NUDT16L1, PTPRT, ELK1, FBXO16, CYP39A1, GDF5, MDH1, UBALD2, RAPGEF6, AKAP1, RPH3AL, CERK, MGST2, MRPS21, RABEP1, MGST3, PHACTR2, GGCX, PRRC2B, PPP1R16B, ZNRF2, GNPDA2, SUN2, ATXN7, B4GALT4, AFF3, NR2C1, CCDC122, RETREG1, HPS6, GPR180, SAMD4A, RWDD2A, NFIA, CCND2, HSPB8, URB2, CTNNA1, ZNF205, RASGRP3, FOXP2, BST2, CNPY3, ZNF621, BBLN, INTS13, PPFIA1, KBTBD7, DYRK1B, ZNF138, PLCB3, ZNF618, B3GALNT2, SPCS1, STAT1, RPL7A, ABHD4, VPS13D, ITGB6, PLIN1, CACNA1I, RNASET2, GEMIN5, C11orf68, HPRT1, NCKAP5, LLGL2, MAP2K6, CCDC14, DUSP28, ALKBH7, PTPRS, CPNE1, USP49, PCDHGB7, MFAP3L, SEMA4F, ANKIB1, RASSF7, ZNF831, FBXL6, RNF144B, DCBLD1, NEURL3, DDX5, MAT2B, RNF213, LRRFIP2, ST18, CLIC6, SLC25A1, FRMD4B, CCDC137, RASD2, SOD1, TBC1D31, STK26, CMTM8, PRSS23, DEFB1, ALDH1A3, ARRDC3, UBC, UBXN10, LSM12, FNDC10, SCLY, SNX18, PUDP, HSD11B2, MRPL18, GNG10, ACOT1, ZNF540, KCNJ8, TESPA1, ANAPC11, ZBTB24, PIWIL4, TNIP2, GALNT6, FASN, TAF13, NUAK2, GM2A, TMED4, ADGRL3, MKLN1, PRDX1, EMC6, RAD51C, ZNF324B, MEST, SYNJ2, AP5B1, SNX12, CLPSL2, NFAM1, AMBRA1, PEF1, NT5C3A, CD24, MTR, BCCIP, INPP5D, HNRNPU, RPS29, COX19, CES4A, IFT25, ACY1, KLF15, PDE11A, BTG2, RAB38, CHPF, ATP2B4, RIF1, PANK2, ZNF528, PNP, CACNA1E, TFAP2A, DYNLT1, SNTB2, INPP4B, REXO1, AHCY, ZC3H12D, ZNF154, CTLA4, EVA1A, ITM2A, OAF, ENTPD8, ERN1, RNF214, RPLP2, ORMDL2, MRS2, COA6, WWTR1, TNIK, FUT8, THAP5, WDR90, SDHA, CILK1, ATP5MF, LIG1, LMAN1, HUS1, ZNF395, BCL9, GRHL3, ZBED5, KBTBD8, FDX2, HSD17B4, DNAJC4, EIF1AD, AGPAT4, CLCN7, SRM, NRSN2, METRNL, ZNF714, GBP4, JADE2, ZCCHC24, CMTM4, BSCL2, BMP6, SKP1, CD9, C9orf40, BCL6, ALG14, ISOC2, AIP, TESMIN, C2CD2, IFNGR2, FAM111B, TMED7, COMMD2, ITGAV, TOX3, PLB1, ADAMTSL3, RNF10, PTPRM, STARD9, SLC4A2, DISC1, ROR1, LYPD5, GC, SRP19, PHF13, LAPTM4B, YIPF3, DYNC1H1, BRINP1, ARHGEF26, TCEAL4, CCDC80, RECK, LRG1, PODXL2, MRPL20, NPAS2, ITGA10, NRXN1, SLC30A2, TAF1, OSGIN2, KRABD5, SEPTIN6, TUSC3, ZMYND19, STARD10, ACOT8, DRAP1, BMF, ADNP, RTL8B, HSD17B11, ATRAID, NUDT16, RNF208, IL4R, MRPL52, GNPTG, C16orf95, MIA3, TULP4, NOB1, PDK4, EXTL1, LSM11, RNF187, CALR, TOR2A, CIAO3, AMOTL2, DBNDD1, SAP30BP, RBL1, WIPF3, PIN1, MYCL, SYNPO2, TSPAN31, NUPR2, CHKA, RNFT2, ADHFE1, MMS19, PIBF1, KLHDC4, TLN2, RNF44, RPAP1, KIAA0513, ATP5PO, RCN1, ITPKB, THRSP, CCZ1B, ZNF211, NHSL2, ATP8B2, EIF3F, PFKFB2, COPS6, BBS12, ORAI3, RPS7, UBA52, CYFIP2, ABHD10, BLTP3A, COPE, TSPAN14, SPEN, AIG1, MAD2L1, SPESP1, YIF1B, FAABTP, MORC4, RITA1, PRICKLE4, RHOV, COX8A, PRPF3, ZNF664, UBE2E3, GLIPR2, EPHX1, CREM, CNTROB, SEC62, CD7, AGAP1, SAMD1, ZNF827, AKR1C1, NCS1, BCAR3, CDK20, UQCRC1, MAGEH1, NBAS, FKBP5, IFI35, ALG3, TCF7L1, TRAPPC13, POU2F1, MVK, TCN1, THAP7, TXNDC17, CYB5R1, KIAA0040, PHC1, SYNGR2, SRD5A1, SMDT1, NOP9, RHOB, TRIM66, FHIP1B, MRPL33, PSMA5, PRSS21, AGGF1, ZFAND2A, TM9SF4, XRN1, PDLIM2, IL1R2, LOC102724594, CALU, ZNF407, CYP2J2, ATP5IF1, PHGDH, EEPD1, WBP1, KCNS3, GPRC5A, CCDC149, LTBR, CASP3, EIPR1, NDUFV3, NEDD8, HDAC7, C12orf76, CCDC8, EFCAB6, RPL6, HM13, PIAS1, SLC16A8, DEF6, MTMR8, BOD1L1, ADGRA2, CCHCR1, TTC17, NME2, KMT2B, BRD1, B3GAT3, KPNA2, CDC25A, AKAP11, HERC1, MARVELD3, PSMD4, COX7B, GADD45GIP1, DNAJC10, UFD1, CSPP1, FICD, NDFIP2, ZDHHC20, ZFYVE27, MYDGF, QSOX1, BICDL1, MORF4L2, HACD3, RPS12, EGLN2, GALE, MDN1, PDIA5, RPAP3, RSRC1, LAGE3, TNC, PCNX1, NOL6, IL2RG, ZNF776, SMPDL3A, FNBP4, MED31, GCA, TIGAR, DPH5, ZNF460, PTPN2, BKGD, EIF4EBP1, HNRNPA3, RBM47, PPIB, ACBD6, ATAD2B, TBC1D8B, MAP3K8, PADI2, ZNF696, FPGS, TAF15, F11R, RASSF2, FMN1, PTTG1IP, DIP2C, PRR5L, ZNF513, ARHGAP15, BMP1, MRPL15, PIK3C2A, PDCD5, RAB25, TMEM158, ZNFX1, ALDH18A1, MAGI1, ITK, RPL21, AATF, RPP25, DBF4, CHMP1A, NOL3, TAPBPL, SLK, IFT22, MTURN, DNMT3A, ADGRG2, H1-0, FER, PCNX3, ZFPM1, SETDB2, IDH2, GGT7, SKI, BCL2L14, TIPARP, NUDT9, UBE3C, PDE1C, PSIP1, TP53I3, SEPTIN9, CDK2AP1, TECR, TOMM22, P2RX1, ZNF37A, TIMM17A, RMDN1, TMEM168, RBCK1, CRIM1, GTPBP1, PLEC, ACTG1, LYPLA2, TSFM, RAI2, SHCBP1, PRKAA2, LRRN2, EEF2, VMA21, MATCAP1, PLA2R1, SHISA4, CDK11B, EOGT, OPTN, ITPRID1, CSNK1D, SREBF2, C1orf53, PARP11, CASP10, CENPX, PPM1L, CS, BCOR, WDR31, PRPF19, ATP13A4, EPCAM, CCNDBP1, RNF121, ODR4, EIF1, GLB1L2, ZNF487, GRB10, SINHCAF, BTN2A1, RPL37A, MGAT4B, TYW1, ZNF853, PFDN4, ARHGAP9, SESTD1, TDRD3, ZCCHC14, RAD51AP1, SLC40A1, TCOF1, SLC6A14, ARMH4, CELSR1, IQANK1, C1QTNF3, ITSN2, NAV2, ZBTB37, RTL6, SOX6, LAMA1, SLC38A9, GOLGA6L9, NHSL3, STC1, RBM33, NEO1, MYH3, S1PR1, TMEM229B, CHD1, UBE2I, CCL22, GNB2, MRPL14, BIRC5, GSTM4, PINK1, ITFG1, KNL1, CPA4, TMEM35B, CD47, HDGFL2, CETN2, MAOA, LSM7, ISY1, TRAPPC1, KLC3, KDM2B, YBX1, GRK3, H4C11, ERP29, EML6, SKIC2, NASP, VWA2, CMTR1, ASPH, LIX1L, CBX6, UGT8, SH3RF1, SPARC, PCMTD2, MVB12B, INSR, RAB11FIP4, ARG2, LGR6, THAP3, EIF3K, ABHD15, ACADSB, ENPP4, OCIAD2, IRAK1, ANAPC5, RPL17, SPRING1, LMAN2, SMTN, ISYNA1, CRYZ, MAGOH, FAM222A, PSMB1, NFIX, PUM3, CC2D1A, PGM3, MAPK7, TCIM, SNAI3, RPL8, RPL31, LY6D, ZNF708, MRPS18C, UBE2T, SLTM, MAD2L2, APOE, DDX54, SNF8, APP, AAMP, LYZ, CCDC141, ST8SIA4, ZBTB42, TBCB, MIPOL1, ATXN7L3B, SLC25A22, REC8, HAPLN3, KRT7, EIF3CL, MXD3, ALG1, H4C8, RTCA, ARHGAP26, GCLM, TNFSF13, SLC26A11, LRRCC1, RPGR, RGS16, GTF2B, TCEA3, TMEM242, PDE4D, NFATC2, MLF1, SCARA3, PTGFRN, CHAC2, ELMO3, MPL, MRPL51, AK4, FAAH, MBIP, PSMA6, TRAPPC5, PSMD6, PAAF1, GPS2, ERBIN, ALDH3A2, RAP1GAP2, KIAA2013, LRP8, RAB30, TIMM23B, SEMA3G, C1GALT1, APEX1, CALML4, FTH1, ENC1, NKTR, MAP3K11, ZNF319, TRIM55, AGBL5, VSNL1, RIMS3, MYBPC3, PPP1CC, MAPKAPK5, CLUL1, ATP5MC2, RNASE4, STEAP4, LRIG2, IFITM3, MAN1C1, DOLPP1, ASCC2, JAK2, MRPL34, CENPC, TRANK1, SNRPG, XDH, RPL12, NAA38, RSF1, KAT2B, TRA2A, CRAMP1, COMMD6, SF3B5, TRERF1, PCED1A, PALLD, RBMXL1, SPRED2, AGO1, MTDH, H2AC6, HNMT, RPL35A, IRF2BPL, VPS29, BOLA1, ATL3, CROCC, GPRC5D, DEXI, SMIM20, AKAP13, NR1D1, FTCDNL1, SEMA4D, CLINT1, PPP2R5B, PNKD, CAD, PHF10, RPL9, ADARB2, RORA, CH25H, RAB15, GNPDA1, KRTCAP2, CLTC, DTYMK, BAG6, ZC3H7B, RPN1, CLTA, PPM1H, MYL6, SIRT3, PRDX2, S100A16, RWDD4, SLC35A4, TIMP3, REPS2, ZNF701, PPP2R3A, ACTN2, FAXC, LAPTM4A, SLC44A2, ATR, EEF1D, C11orf52, ZBTB18, RABGGTA, KLHL26, BLTP1, CBR1, SPICE1, ERGIC2, ANO10, SLC35C1, SMAD7, RCC1, DDRGK1, E2F1, TST, ELMOD2, DNAL4, MAP4K4, STON2, HERPUD1, APIP, EXD3, COBL, NENF, ARMCX3, PRPF8, FKBP4, MIEF1, WDCP, NFIB, ADAMTS9, LTF, KREMEN1, ZNF699, ZNF813, CD46, PHF11, TXN, SIMC1, SIL1, RPL41, PPM1K, PDIA4, KRABD3, CCDC134, TNFRSF12A, DIPK1A, SFSWAP, CCDC28B, HCFC1R1, MKRN2OS, CEP295NL, CLEC2B, PKN3, NME4, TRAF7, C1QA, ACSS2, TBL1XR1, FREM3, ZNF273, RAB8A, PLCB4, SIX2, BOK, ORC3, SERF2, KANK2, ZNF358, UNC50, CISD2, RGN, SPN, AGPAT1, SELENOS, VAT1, FRK, KCNJ11, LRRC75B, MATN2, SOX5, PKD1, MST1R, CSRP1, CMC2, ANKRD12, APOC1, MRPL32, RGS12, GPRASP1, DCAF7, RIC8A, ATP2A3, MALSU1, SLC25A23, REEP5, ELP3, SOCS4, PRR14, ELOVL1, ENPP5, HMGA1, INPP1, TM9SF2, DUS2, SEC31A, PLCG2, SYTL4, RUNX2, TACC2, ANKDD1A, PTPRZ1, GUCY1B1, NCMAP, ZBTB17, SEC11C, TRIQK, DCTN3, JMJD1C, MEF2B, PCNA, ADGRE5, ATPSCKMT, CALM2, FKBP7, ITGA4, CARM1, ANXA9, REPIN1, RPS14, CA8, NFIL3, HIPK3, GCC1, NFAT5, CRACDL, SLC4A1AP, CCDC124, CLCN3, DORIP1, ALDH7A1, IL17RD, MRPS24, PPP1R10, EHHADH, ARMC10, PELI2, IQCK, APBB1, FBXO4, PMM1, CEP70, TEFM, FAM229A, ERC1, TXNDC16, ATP1B1, ZMIZ1, SORBS3, DPF3, NBPF26, ANKRD65, FABP4, DENND3, TMED2, CELF6, TBC1D24, G0S2, ABLIM1, YIPF1, SNAPC5, FYCO1, TOP2B, UVRAG, VEPH1, RABEPK, CDK11A, ITGA6, HELZ2, PIK3R2, TSHR, BATF2, NTM, USF2, EMC10, SLC37A1, GIT2, PRMT2IP, SLC25A36, CD164, KMT2D, SRGAP2B, AK1, GREM2, PPM1J, ARL11, AKAP6, SRSF6, LPIN3, EZR, TMED5, TMEM120A, PAIP2, FOXO1, DOK5, EPHX4, PPP1R3F, ZFC3H1, GZMB, WDR19, SPRYD4, C19orf25, KIAA1328, NDE1, RPL30, TLR8, ACBD3, IDNK, CBR4, GK5, HSPE1, C9orf78, SCN8A, DR1, TPCN1, GSTA1, MARF1, FKBP9, HNRNPH3, CHERP, LRCH4, CDC37L1, JMJD6, TNFSF10, ATP11C, ANKRD13A, MAGOHB, KLHDC10, MYBL1, PSENEN, EIF3L, PLXNA1, TXNRD3, BEX4, INCENP, ALDOC, SPOCK2, MRPS28, SOCS5, RALGAPA1, FAM90A1, CSTF2T, PHLDB1, RHOH, SP110, TCF7, SPG11, ZNF32, RBM17, TPGS2, ECSIT, HERC5, ZNF48, TMEM40, TMEM39A, NAA25, MEF2D, FUT3, C1orf115, NDFIP1, CRYBG3, KLHL15, DNAJC6, FZD1, RET, CDKL5, ARID1A, GLP1R, PRR5, HOXA4, ATP5MC3, UPK3BL1, SH3D19, COASY, APOL6, PKP2, CCT6B, XXYLT1, AOPEP, ZNF672, CDH3, CKLF, RBM43, PPIL1, VEGFB, L1CAM, DMKN, CDC42SE2, TEPSIN, SP140, PCBD1, SPTBN4, RRP1, PLEKHH2, GBP3, IDO1, FAM3C, MAP3K6, UQCR10, MARCKSL1, UHRF1, LTBP1, GNB1, SLC2A6, RHOC, L3HYPDH, TRIM44, C4orf36, NDUFC2, POLDIP2, BIN2, TRMT1L, TRIM13, BRF2, SLC35H1, RTKN, NPEPPS, TTC9, EIF3G, NPTXR, ADRA2B, PDP2, CHMP2B, GGH, NPDC1, CPNE2, NAV1, SARM1, POM121C, SLC33A1, MAGEE1, SLX1B, TRAF3IP3, ARIH1, NDUFA5, HNRNPA2B1, CFAP68, CLBA1, GSTM1, TGDS, PDHA1, THEM6, FBLIM1, FAM167B, ZNF846, MIDEAS, CCDC6, CCAR2, NUDCD2, ARPC5L, C14orf119, CDC123, RPS25, MAP3K1, RNF152, PPP1R9A, MRPL54, ANTKMT, KRT17, EDEM3, ARL6IP5, RAB11FIP2, PCDHB3, ALDH9A1, RPF2, HSD17B12, SENP7, GSS, DAD1, ZFAND2B, MUL1, CD63, RPL36, TMEM204, IPCEF1, KLC4, CAMK4, CCDC47, SLC35A2, C1D, TRAPPC11, SPR, CNIH1, IVD, GABARAP, NUDT6, FILIP1L, FRMD8, CRABP2, ALMS1, SELENOW, MOSPD3, RAP2A, NOL4L, ATG101, TMEM140, ZNF318, IDUA, FOXP1, MAF, DNAJA4, COPZ2, SARS2, DNAJB9, GDAP1, TXNDC9, APOBR, RNF7, HECTD2, GNL1, GOT2, IL7R, LRP3, BICDL2, TP53BP2, SYCP2, MPC1, S100B, DNAJC19, RBM39, CAMLG, CCT8, GGA3, RSRP1, MAGT1, LATS2, FAIM2, NFXL1, SNRPD2, PHF23, STT3B, CAPNS1, PRICKLE3, PCYOX1L, SIDT2, MACC1, DYNLT2B, C1orf35, PODXL, ANXA7, AMT, GATA3, KHSRP, DNMT3B, GRAMD1A, KCTD14, POLRMT, ZNF468, BRK1, MIS18A, RELL1, SLC16A6, ADGRG6, ICMT, NBPF15, CNTFR, BORCS6, OPRPN, TXLNB, ARRDC1, CLEC11A, RNASEK, RPS17, SHMT1, KDM3B, CDCA7L, CCDC57, YEATS2, FAM227B, NTF4, SYVN1, SLC31A1, NBDY, CNBP, C1orf52, SERPINF2, IFNGR1, NUCB1, ABCA6, IER3IP1, PPP1R14B, GNA12, ZNF675, RNF19B, FRRS1, MRGPRE, MED27, KDM4B, ADARB1, PABPC1, MPZL3, SLC12A4, CRTC3, ZNF589, GLS, BDP1, PIN4, SNAPC2, KDM7A, DDB1, FGFR1, SEPHS2, GATAD2A, TEAD2, COXFA4, PAQR4, GIPC1, IRS1, KRT23, KCNJ16, NPTN, TTC28, SERPINA5, DPP4, RPL14, NCSTN, SRCAP, EPG5, CYCS, TRIM4, ATP2B2, CMTM7, CHN1, IKBKG, LYRM4, SIRPB1, WFS1, ZMPSTE24, CPNE3, GAS6, ACOT7, CRB3, WDR13, ZNF584, HSBP1, ZNF786, MMP9, EIF6, MPZL1, L3MBTL2, MRPL57, ATN1, RPL15, ZNF778, AGPAT3, SP1, SHFL, ARHGEF37, RAB42, SDAD1, FRMPD1, UBE2Q2, MRPL22, NDUFB5, FBXW2, ERO1B, ATP8A1, CA3, COL4A2, JMJD8, ZNF185, CCNB1IP1, C1QB, ADSL, ABCC1, RPL10A, CNTNAP3B, RPLP0, TET1, PFN1, SSR1, RIMS1, PC, DMTN, GSTZ1, GMFG, ADAMTS1, ACTG2, PUS3, IKZF2, NDUFA1, MED14, ELOF1, CCDC158, DNAJB4, COPG1, AP4M1, GCDH, TMX1, MPDZ, NME3, MGMT, NTPCR, TTC14, SIPA1L2, PANK4, CES2, FBXO3, GNB5, SMOX, CPNE7, DNAJC2, TBC1D9B, CDCA4, TRIM3, LRRC59, GPNMB, EFEMP2, DHRS1, MBP, LMF1, OST4, CLIP4, ACTA2, PABPC1L, PPDPF, BBS9, VPS13C, PDP1, RPS2, REX1BD, ENY2, HS3ST2, RIPOR2, ALKBH6, SAMD10, SELENOF, SNRPE, S100A11, CATSPERG, CCDC9, ACP5, TEP1, AGAP2, ZNF467, TPM4, WDR81, SFN, OPLAH, PROSER3, ADORA2A, THAP4, NOTCH1, PPP1R12A, TMC5, GALNT10, ATP5F1B, INPP5E, HES4, C16orf54, CFAP44, TLE5, PIP5K1C, BAD, GTF2IRD2B, HOXB3, SPATA20, ATP6V1D, MPV17L2, PAX8, TARS2, SLC45A3, ZNF324, B2M, VPS37D, SRPRA, RBM15B, CLEC2D, GNG5, SMG7, FOLR1, KIAA0930, CCM2, CAPS, RGS9, STATH, CNKSR1, SLC39A13, BUB1B, CHIC2, DNAJC3, C1QTNF1, EVPL, ADRB2, MRPL9, AKAP5, COX4I1, PSMA2, HSPH1, MAPK4, SPOPL, BNIP3, DYNC2I2, PIP5KL1, MEX3D, TMEM9, NDUFA13, CES3, PDE5A, AP3B2, DGAT2, LLPH, GIT1, SOX9, PIK3R6, IL11RA, B4GALT1, RUSC1, ZNF292, TSPAN17, FGFR2, PTPRO, PIWIL2, ORAI1, CCDC90B, POLE4, PPP1R14C, PISD, ZNF525, TPT1, CDC50A, THOC7, PICK1, MID2, RRP12, RDH14, WRN, OLAH, TMPRSS3, RFWD3, DHTKD1, RERG, MRPL46, ANO8, COL4A5, DOCK10, PDZD2, SCN1A, PTGS1, QTMAN, AHCYL2, CCDC82, GBA1, SLC38A12, TRMT6, AUH, C8orf58, GTF2H5, TAOK3, CUTC, WASHC3, OGA, ATG3, TENT5C, HSPA5, ROMO1, MLXIP, EGF, TRIM62, TRIM46, SOX4, RBM28, ZNF106, SERPINB8, GNL2, TMEM14C, NDUFA2, TRIM41, ALDH1L1, LRRC14, FAM81B, YIPF4, UBXN1, COPA, SMARCA1, PRIMPOL, IFFO2, CDK5RAP3, TTLL3, MAST3, CAMK1D, FHIP1A, EIF4A2, RACK1, EDF1, NDUFAF4, SPATA13, SREK1IP1, CASS4, ANP32A, CDC42EP1, MAP1S, NPM3, HOXA6, PCSK6, ERLEC1, AKR1C2, CTTN, DYNC1LI1, PRSS27, EEF1A1, SACK1A, COMMD1, PTPN20, MTRFR, BEX3, VPS11, PTK2B, CPSF3, IFT74, KMT2E, S100A13, HMG20B, CWC15, TXN2, ZNF415, NR3C1, TRPM7, MOCS3, MRPL27, ABCB6, PTPN13, IQSEC1, ULK2, C1orf210, EMC2, VARS1, LSM2, PIGT, PTBP3, SLC25A53, SLC16A12, TNFSF14, CAV2, ATP6V1G1, TIMM10, IRF5, DCTPP1, KIF1C, UFL1, ABRACL, NT5C, DPM3, HMGB3, PSMA3, MRPL12, FBXO22, RPL10, CARD10, ZNF428, TXNDC11, PSMB4, DHRS7, PTN, TMEM63B, KLHL2, MFSD2A, RPH3A, PQBP1, PJA1, UFSP2, EP400, MYH11, VGLL4, CARD14, ANKRD20A1, EXOG, ZNF521, TRIM25, CST7, HERC2, CORO7, TTLL12, EHF, PHEX, CCDC88C, ASB14, MYOF, AGRN, VAMP1, EHD4, GCAT, DGCR2, LDLRAD4, TMEM39B, CNN2, TENT5B, SWAP70, GALNT3, FUCA2, SPP1, CGREF1, S100A4, SIRT4, PRKDC, UGDH, SYCE1L, KCTD12, NDUFA6, WNT2B, AXIN2, NCEH1, MCCC2, UQCR11, SKIL, SAMD15, H2BC15, SRSF5, DOP1A, ZNF587, SIPA1L1, CYB5R5, PPA1, CHD6, H1-10, PI4KA, STK35, OSTC, MCFD2, OGDH, RPS10, PEX11G, RAB22A, SH3BGRL3, SLIRP, ETV7, METTL5, RAB18, CAPN15, MAN2B1, SLC35E2B, C4orf46, POLA2, VAV3, PTGFR, DCAF13, ROCK1, MTOR, SREBF1, SLC4A3, ERCC2, PHC2, TET3, PKIG, SLC7A1, PHLDA2, HSD3B7, LIMCH1, LARGE2, HOXB6, SNUPN, SEC16A, FBXW10, ZNF473, SYT11, FOXN3, SECISBP2L, TMEM9B, L3MBTL3, YPEL5, TAX1BP3, PTPRU, LRRK1, MICOS10, ZNF219, ZNF677, FAM131A, GRIN1, CNP, ZNF394, TSPAN15, CARD8, EXOSC7, SLC39A9, TSEN15, ARFGEF3, MYO5B, ETV6, RNF149, RAB2B, EAPP, C2orf80, NR3C2, GATAD2B, MYRIP, WWC1, PCBP2, ELOVL5, AKR1C3, DNAH17, PYM1, SESN3, ATP6V0E1, USP42, RPS23, SEC63, FARSB, CCDC159, ZC3H18, HIPK1, SCAF1, SMPDL3B, MT-ATP8, XBP1, HYAL2, KNTC1, RP9, NME5, ACAP1, TFAP2C, P4HTM, ADNP2, ACYP2, TTC39A, DCDC2, PTPN9, SLC9A5, NBPF1, MAK16, MAN1A2, ARFGEF2, PARP15, B3GNT3, CRKL, LGI4, ADAM22, FBXL5, MRPS5, CYFIP1, HHIPL2, ABCF1, MGST1, ABL1, CCNB2, SIK2, SDHB, HAUS8, GAPDH, B3GALT6, SPAG5, PPFIBP1, STEEP1, HINT2, RPL28, KCNA3, TTC21A, ZNF610, SP100, STT3A, DEGS1, PPP1R3D, GARS1, WDR6, FRA10AC1, WNT4, MANF, CFAP263, FKBP3, CLIC4, TMEM258, ELL, SACS, H2AJ, TMTC2, TGIF2, ZNF432, ERCC6L, STOM, TMEM131L, ARHGEF19, ZNF559, KAT5, DLC1, TMCO1, CITED2, BCKDHB, MT1H, NAA10, ZNF300, ZER1, PLK2, RPS27L, SLC16A5, PCDHGB5, KBTBD6, REL, TNNI2, IRF7, ACP6, CSN3, RGS3, TUBA4A, STMN3, PLEKHN1, KHDRBS3, NCBP2AS2, SHROOM3, VWF, ATG4D, RASEF, GLYCTK, BTG3, GAB1, MAP7, PGAP1, TRIM26, COX17, JUN, DECR1, DACT1, UBL5, CLUH, SYF2, RFFL, PANK3, QRSL1, MARVELD2, SLC25A29, PLXNB3, RPL24, HECTD3, R3HCC1, SLC39A7, SMG1, ATRX, ZFAND5, IKZF3, ENSA, GPR75, SKIC3, KDELR1, RPSA, GUCD1, CHST2, TCP11L1, RWDD3, CBX7, ARHGEF35, EAF2, ZNF485, SH3RF2, C18orf32, RGPD8, ZNF497, NDUFV2, FBRSL1, TTC31, TMEM175, MMP24OS, FGD3, TMED3, OGFR, MMD, CKMT1A, TTC32, NBEAL1, UQCRFS1, COPS9, GET4, UBTD1, TMEM79, DNAI4, PDCD10, NACAD, MAP3K21, PCDHGA9, DUSP16, UHRF2, PDK1, TRIL, FSTL3, DARS1, AKNA, GALNT7, SEC61B, TAF1C, MTUS1, LAMB2, ADCY3, ARID2, LYAR, SERPINH1, MME, POMP, PEX6, ZNF443, OCLN, PGRMC1, YBX3, MYCBP2, COLGALT2, NEBL, GPR137C, THTPA, DTX4, UROD, STX19, FKBP8, TXNDC15, RHOBTB2, TMX3, SRBD1, RPN2, SYTL2, DRC10, MESD, PAM16, PIK3R1, CYSLTR1, EML1, NRF1, LIMD2, MYO5C, RAPGEF5, COL9A3, HSP90B1, RPL7, SAYSD1, NDST2, ALG13, PTPN21, ZNF232, CSN1S1, RTTN, LSM3, KAT2A, RORC, BICD1, RPS5, KCNA2, RAB7B, EBPL, HAS3, BARX2, SEMA7A, MPI, NAPEPLD, TMEM59, GDF15, URM1, SLC28A1, HYOU1, CYSTM1, BMPR2, GEMIN8, SEMA4B, LACC1, PLEKHG5, APRT, ZNG1A, ARF5, BCAM, PPIG, ZNF217, ABCC5, TNS3, DIRAS3, MRPL16, NABP2, RIPK4, NUPR1, RPS3, PLGRKT, PPIP5K2, ATP5F1E, PLS1, ALDH6A1, MACO1, BNIP2, DNTTIP1, MED7, DCUN1D3, FBXO10, LTV1, CDADC1, SLC35E4, SLC25A32, RPS28, H4C9, ZNF496, NME1, SLC25A42, DCAF11, ARFGAP3, PABPC4, SPINT1, AK5, CATSPERB, ROBO3, FHOD1, RPS8, PARD6B, CHIT1, ZNF230, RASL10A, LALBA, FABP7, RYR3, EMP2, ARHGEF10L, TMBIM4, TVP23B, TOMM7, OSMR, NSF, PATL2, NHP2, SH3GL2, ABHD3, CALCB, ACOT13, ATF2, MLYCD, MTCH1, SLC45A4, HOMEZ, ADPRM, CENPS, NOPCHAP1, NRCAM, SCD5, PER2, PGLS, FUT6, ZNF263, MAPK8IP2, EPHB1, DDX60, CA6, VPS16, TUBG2, L2HGDH, ANKRD35, ANAPC10, UCK2, CPAP, KDM3A, RAB13, MT-ATP6, DGKD, ARHGAP25, ITPA, ADM, IRX2, MTFP1, MCTP2, SIPA1L3, BIVM
